Paper: PMC6915901
Source: Rummagene, which extracts columns of genes from supplementary tables. Genes are given as human symbols even where the study used another organism, and not in the table's order.

Column: 13075_2019_Article_2029.nxml--Biomarkers
Caption: Although C3, C**4**  Performance of biomarkers to predict active SLEC3C4Anti-dsDNAIFN-αMCP-1IL-6IL-8IL-18
Genes (6): IL6 CCL2 C4A OCA2 C3 IL18

Column: 13075_2019_Article_2029.nxml--Biomarker
Caption: Although C3, C**4**  Performance of biomarkers to predict active SLEC3C4Anti-dsDNAIFN-αMCP-1IL-6IL-8IL-18
Genes (5): CCL2 C3 IL6 IL18 C4A
